Gene lists read by software from the paper's tables and supplementary files (Rummagene). Names were converted to human gene symbols, whatever the organism studied; row order is not kept.

Genes (8): ATP5F1C, ATP5MC1, ATP5MG, DMAC2L, MTOR, PRDX1, PRDX3, STAR
Column: 41598_2019_45087_MOESM2_ESM.xlsx-Supplementary_Table_S1-Unnamed_5
Caption: Dataset 1

Paper: PMC6586908
